Paper: PMC4426843 (part 1 of 10)
Gene lists read by software from the paper's tables and supplementary files (Rummagene). Names were converted to human gene symbols, whatever the organism studied; row order is not kept.

Column: supp_btv023_supplementary_table_3.xls-miRanda_Targets-Arndt
Caption: Supplementary Data
Genes (1386): RAD50, FRMD4A, ERP44, AFF2, ZNF660, STAG1, NBN, FLI1, NUP107, FZD7, KMT2A, SMAD2, PGPEP1, CYFIP2, DELE1, EXOSC10, SSH2, SAXO6, SLC38A11, SZT2, VPS37C, ARAP2, UPF3A, COL24A1, NTRK2, ZDHHC2, PPP1R1A, PHKB, PKDCC, ARL10, STXBP5L, XPO1, NXF2, ZBTB4, XPO7, FLT1, KCNA6, LZTS1, MED13, SLC26A9, TRIM2, RIN2, ARHGAP6, STAMBP, HYCC1, MMRN2, KCNJ12, NCAPG2, RGL1, RIMS4, UCHL5, NEMP1, BMP3, MID1, TAMM41, ACTR3C, VCAM1, EFNA2, NIN, STK24, SLC12A5, GULP1, HTR2C, DNMT3B, TLX2, RHCG, HPGD, TMC6, NDST1, CELF5, GALNT1, ASRGL1, GALT, TPD52, CLEC2D, WIPF1, ZFP90, SMO, MLC1, CYB561, LRP6, RSAD1, PPP4R1, GTF2H5, KIF26B, VENTX, PCCB, ERMN, ENC1, ADAM28, RAB3C, GRK3, ATP11B, GTF2A1, OCLN, KCNE1, ZNF525, TMPRSS4, DNAH3, NME1, METTL3, DNM1L, BLM, VAPA, AGFG2, CFAP221, PTPRB, CCPG1, CTNND1, BRCA1, MACC1, SETD6, KLHL31, TYRO3, FUT1, CALHM5, DAB2, METTL21A, CHAF1B, SLITRK4, DYRK1A, NGB, QKI, NFAT5, ZFHX4, SEMA6A, SMC1A, NUDT1, MRPS5, SACM1L, ELOVL6, RAD23B, PPFIA1, PTGR2, ASCC3, PTCH1, PGM3, GUCY1A2, ZSCAN30, SERINC4, SEC31B, ERMP1, DPT, RPL26, ETFBKMT, CD72, UGCG, FNDC3A, GTF2IRD2, PAFAH1B2, ZBTB44, ARHGAP5, MOCS2, TENT4A, MNAT1, RAP1GAP2, IL18R1, ALG14, TMEM9B, SEMA5A, DAGLA, BMP1, VIP, ATP5F1A, DMRTC2, USP46, IRAK4, PRSS27, DMGDH, CACNA1C, NUP58, FAAP24, OXSR1, TK2, CORO1C, SLC30A7, HHIPL1, CRTC1, CS, PLAGL2, CADM2, IKZF5, PHF3, TCTN1, CATSPER2, SETD7, ATXN2, OLFML2A, SH3PXD2A, ASPHD1, TNFAIP6, EIF2AK2, CD93, E2F6, PCBP2, ANGPT2, AKAP12, ITGB8, PRKX, IREB2, AGPAT4, ESPL1, RPGRIP1, IRS2, GAN, WNT7A, VANGL1, ARHGEF40, PAX7, CALCOCO1, U2SURP, TMOD2, EMILIN2, REL, FAR1, CHD5, GDAP1, PPFIA2, CDHR3, LONRF2, GINS3, UNC119B, FSCN1, NAGLU, ARID3B, SNX24, CDK18, RPAP2, DHX8, PHF20, LCLAT1, SEC14L6, PSD2, PAG1, ST6GALNAC3, MTMR9, NAA60, PSD4, KDM4A, HOXC11, MLEC, MAPK14, IDO1, DBNL, BHLHA9, ARL4C, GLIS3, CUL3, SUMF2, IL7R, RAB11FIP4, PKLR, ZNF106, MFGE8, ZHX3, AQP4, DIAPH1, NUDT21, IPO9, HCN4, SLC28A1, RPL13, LUZP1, PTPN22, WDR35, KIF13B, MANBA, PHF21A, NFKBIB, CDK15, DCAF5, FYRD1, TNRC6B, TOMM40L, CAMKK1, USP31, KDM2B, SNX33, KIF1B, STC1, ACAD8, PLAG1, CMPK2, SLC25A11, UBE2K, KIF15, HERC2, LHX4, CHST3, ITCH, PFAS, LRRC55, MTHFSD, RABL3, AP1G1, MED31, TRAK2, RABIF, MAP6D1, SCGN, VTA1, TMEM161B, SLC16A4, AP4M1, ATP11A, PPWD1, LRPPRC, ZNF37A, RIMKLB, ZBTB46, CC2D1B, FARP2, TBCK, HSPA5, CSTB, ACE, ZCCHC12, ELL2, ZBTB33, EPB41, VLDLR, SLC35F2, KIRREL1, RETN, XIRP1, GPD2, EVC2, TTC7A, DIS3, EXOC6B, ASB11, SPATA32, NOB1, PPIP5K2, PTPN14, FBN1, DENND4C, CALCRL, EPS15, TAOK1, CFDP1, DOCK8, LRMDA, BRPF3, KCNN3, WTIP, MRRF, TICAM1, GNAQ, ZNF705D, KDM7A, PNMA3, NAV1, SYNE3, KSR2, DUSP15, SGSM1, MEGF11, EXOSC3, TSHR, ST3GAL1, ZBTB21, WNT4, DDX46, FAM3C, ALG2, CREBL2, ADAT1, HDAC9, MTREX, MTA3, RPRD1B, FXYD3, SLC8A3, PRDM10, CPEB3, TRIM66, ADAM19, ONECUT2, ZNF326, ELF5, RAP2B, CNIH3, ALPK3, IBA57, SPRY3, HAO1, IPMK, MYO18A, RNF8, ANK1, KCNA1, FCGR3B, SNX15, SRXN1, WDPCP, CBFB, PRKAG3, SLC41A1, HMGA2, KLF17, HHEX, PEAK1, PMAIP1, MGLL, HEPHL1, ARRDC2, PSMD3, AP3M2, RBFOX2, SERPINE1, CHRNB3, ZNF593, G3BP1, FYCO1, ZNF480, TEAD1, IL12RB2, KCNS2, HIF1AN, GRHL2, MYOCD, GGA2, FBXO40, HS6ST1, P4HA3, KIDINS220, BRWD1, ATP10A, NREP, TMCO6, AMOT, RNF213, ERP29, GPR37L1, PLXDC1, RAB14, CXCL3, MYO6, LASP1, CACUL1, ZNF765, CERS4, APOL6, NEDD9, RTTN, SFN, CD6, EXD3, GALC, CRNKL1, SLC25A25, CDKL3, ZNF629, JDP2, MLLT3, PKNOX2, RNF40, TOMM20, NUP160, GALNT10, PIF1, PDCD2, RPS3, GCLM, OPA3, USB1, LRRCC1, BAZ2A, DCUN1D5, STS, COPS2, MSL1, FRS2, TAT, CD1D, ATP9B, ERAP2, ARHGEF39, TBC1D7, GDAP2, DDI2, CYP46A1, CEP192, HSBP1, CASP8, HDAC4, SIRPA, MTDH, ACBD5, ZFYVE28, CBL, RALGPS2, POLR1B, NABP1, LPXN, ZNF705G, TTLL7, SEC14L4, GRB10, PDK2, SULT1B1, RAB3B, NASP, SIX1, UNC5D, LINGO1, EXOC8, BTG2, MEFV, PTGR3, FOXP4, AKAP13, TSHZ2, ANKRD33, LOX, SCLT1, ZBTB37, GDA, DUSP4, SLC38A12, POLE, ZNF670, ERCC2, ERN1, TNFRSF10B, CORO2B, MBTD1, ERBB4, SEC22C, SLC10A7, MTMR3, THOC5, LMNB2, FSD1L, GCC1, GHR, SYNJ2, TFRC, CCSER2, RPS6KA1, ZNHIT6, ACBD3, ZC3H11A, FLII, CAMK1D, APPBP2, UTP23, ST8SIA3, ASB18, ZNF607, DCP2, RERE, ZNF571, DCUN1D3, STRIP1, BACE1, MMP16, NFATC2, ATP8A1, RUBCN, SAMD4A, PCDH19, MTUS1, GHRHR, NCOA3, OGFOD3, FBXO45, SNX7, CDK6, SESN3, COPG1, CRACR2A, NUAK1, AGBL3, GBA1, TNFSF15, HELLS, DDR2, ARID4B, GOPC, ELK3, NRP1, IPCEF1, CD22, BAG4, SRSF12, DTX4, ADAMTS2, PLEKHG4, MXD4, NFIA, PALM2AKAP2, SENP2, PCDH20, CDH15, UBE4A, UTP14C, GPR107, FAM135B, AJUBA, EIF4G1, SNX30, ZNF333, CORO1B, CDH6, RASA4, CDH8, CYB5R4, TNFSF4, KNDC1, NRIP3, NPEPPS, TUB, KCNJ1, PDPK1, ZNF705B, PCSK5, LRG1, TMEM184A, AGFG1, SLC2A2, FUT9, SMAD5, RPP14, SPTBN4, NFIB, ADCY4, LCMT1, DCUN1D4, PIGN, TRIO, DRP2, CYB561D1, USP38, PIK3CB, CCNT2, ARHGAP21, CYP19A1, CDH1, RSF1, RNF187, TLL1, SMAD4, CFAP61, RTKN, SLC25A38, GFOD1, PLXDC2, HEMK2, F11R, OSBP, HEMK1, HSF2, SLC45A2, KIF7, ADGRB1, GPRC5A, NUP98, LPGAT1, MBNL3, USF1, M1AP, HNRNPUL2, VPS53, SLC5A12, TET2, MTF1, THRB, OSBPL3, MASP1, CBX2, ADAMTS6, ZNF606, SNED1, TRPM3, HDGF, FDXR, NOX4, BNIP3L, SEPTIN6, CD44, SLC38A9, LGR6, SLAMF1, IGF1R, RAD9A, FIBP, SIRT3, CDC23, TMOD1, CLOCK, GOLGA1, SMC6, DACH1, ENOX2, NAV2, KCTD15, ILDR2, MUC4, NADK2, STX12, SCN2B, ZNF585A, PABPN1, STRC, MKS1, TOP2A, PRICKLE4, SRSF3, TOMM40, LDLRAD4, DLG4, SERTAD2, GATAD2A, RELA, BPTF, MYO5A, DERL2, ENAH, ZNF576, SHANK2, ZNF24, SLC5A3, COL28A1, ZNF395, ABCC3, CNTN6, HTN3, AP3S2, PLD2, MED29, GABPB2, LMBR1, GRIK3, PRP4K, USP6NL, TUBA1C, SLC35A5, MAP3K20, PPP1R12B, RPGRIP1L, NPHP3, ELOVL2, PPP1R9A, UBE2V1, MBTPS1, NR4A3, ELP1, ZBTB8B, SRGAP1, UGGT1, CAMTA2, VCPIP1, RTL10, CLCN5, USP13, PDXK, CAPRIN2, GTF2IRD2B, IL11, P2RX6, NRXN1, MAP3K13, VWC2, PLXNA4, STRADA, MITF, YTHDF2, TMEM117, NOTO, ZKSCAN2, CD84, CLCN3, ABCE1, IRAK1BP1, HDX, MAPT, MLX, MCCC1, DSE, NFAM1, LNPK, GPBP1, TRAPPC10, TRIM62, VPS54, TERF2, TOM1, SLC39A8, FKTN, UBR2, COMT, CATSPERB, FCGR3A, BACH2, ZNF526, ABCA5, CACNB2, ARFGEF2, MMP19, MRNIP, IVNS1ABP, PDE1C, MAPK11, RAB18, SYNE1, NDUFC2, WDR19, RASGRF1, AR, GTF3C4, MYO18B, OTULIN, TOP3B, ZBTB10, SAP30L, ZNF773, TTL, MYRF, AREL1, RHBDF1, SMYD5, CLINT1, UNC5C, ATP5F1E, ZKSCAN5, ERLIN1, SPSB4, SLC24A1, ADCYAP1R1, BLOC1S6, WNT2B, FGD4, ARHGEF33, FBXW2, DENND1A, SLC1A4, BCLAF1, FLVCR1, SPOCK2, ZNF605, TPM3, ALAD, TOP3A, TBC1D8B, KCNMB4, ARPC5, PRMT3, IYD, HIPK2, MPP7, GPSM3, ZNF277, PTK7, DLG5, CDC14B, MAP3K21, KCNA4, NUTF2, ADARB1, MAP4K2, ALDH1L2, URI1, TBC1D2B, LANCL2, APLNR, ARHGEF38, ARHGAP32, DERA, ABHD17C, XIAP, SLC7A1, SLC24A2, FAIM2, LRP8, ZNF398, TENT4B, EPB41L5, BRCC3, FAM47E-STBD1, E2F2, DNAI1, INTU, ZNF445, RPS6KL1, PCK2, CNOT12, MSS51, TRIOBP, ZNF774, GOLGB1, PRLR, MPZL2, FAHD2A, KPNA4, RUFY1, POLR3E, RPS6KA6, RYBP, NEGR1, CLIP1, GXYLT1, SERF2, PLRG1, MMP11, EHMT1, CLMN, PRKCB, URM1, UBE2Z, TMC4, BCAT1, RPP30, TNFAIP2, RMDN3, MYLK4, VMA21, UNC13A, SEMA3A, RNF31, CFTR, PRMT9, ZBTB45, BDNF, CCNT1, SYNM, B3GLCT, OGG1, TMEM8B, CASP1, POLB, MCTP2, GABRA2, GNB1, ALDH1L1, TBPL1, BICDL1, ESR2, FANCC, TGM4, ATXN1, GDE1, SLCO1A2, PI4K2A, PLCD3, FTO, RPL37, SLC46A1, RND2, FGD6, GMFB, COP1, CNNM2, CPEB2, SEMA5B, MGST2, ADRA1D, TFCP2L1, SGCD, UBN1, WWP2, NEDD4, AQP7, HDAC10, TXLNG, CNOT8, EYS, ZNF830, DDX54, CDC27, WNT3, MAP3K12, DAAM2, ZNF678, ZFAND5, ULK1, ABCA13, NDUFB5, AKR1B1, PRIMPOL, NSUN4, NDFIP2, ARL5B, SERPING1, JADE1, PXN, FADD, TNKS2, WWOX, IRF7, RCN1, SORL1, ANKRD11, CREB1, TLN2, STARD8, SAMD8, SLC24A4, ERAP1, DTD1, GLT1D1, NPR3, DAO, NOS1, GABARAPL1, WNT3A, JMJD6, SLC4A10, STX7, PTK2B, SIK2, GPT2, RINT1, AGPAT3, KMT2C, GSTO2, REPS1, NFE2L1, SLC27A1, SPTB, XCR1, CDK5RAP2, WNT16, PPCDC, BMP5, SRSF1, TNNI1, SUPT7L, MCMDC2, ADCY1, KIF3B, ERF, TSPAN31, APPL1, IFT122, METTL14, POMT2, CFL2, NAA50, ALDH3B2, SLC8A1, EYA3, PIK3IP1, SLC12A1, PLA2G12A, EXOSC9, BIRC5, SRSF6, MLST8, ZC3HC1, IL17RA, NT5C1B, PPHLN1, KNSTRN, BTN2A2, KCNJ6, MAST4, ARL6IP5, TRAPPC2L, SH3BP2, HNF4G, TMEM132B, PTPRT, SYTL4, PTGFR, BEAN1, HIC2, CRYM, COL6A5, KCTD16, RCOR1, NT5C3A, RIMKLA, SPECC1, TFEC, ZNF705A, ZNF317, CSRNP2, FGF5, CCNDBP1, SOX11, THSD7A, SLC7A9, VPS13B, CNTROB, TMEM18, PCARE, ATP13A4, OTUD7B, ORC4, BAX, ADD2, CHRNB2, COA8, GADL1, ZNF618, SLC30A4, GJA3, DST, VAPB, MYNN, NPAS4, RNF169, CDK14, SCRT1, ATP6V0B, WDR33, MPPED2, ADAMTS5, LDB1, NPY2R, TRPM8, RRP8, PIK3C2G, TRABD2B, USP28, ARHGEF37, GRIN2B, RAB27A, POLR3G, SPOPL, MSI2, SLC19A3, KCNB1, ZNF473, SHISA3, RAB3IP, ESR1, MECP2, SELENOI, BNC2, BCO2, TEX14, ATP10B, HS2ST1, SRGAP2, PMP2, LYRM4, POU2F1, FAM110C, SLC47A2, ACSBG2, ROBO2, ZFYVE26, IFT172, ZNF207, ARHGAP40, MOK, GIGYF1, CPEB4, GMEB1, TMEM106B, EPN1, CASZ1, PROCA1, NLN, MDGA1, RBKS, CIITA, RNF144B, TJP1, ZDHHC21, UHMK1, SPRY4, ERCC3, CDKAL1, MSH6, TUFM, PKIA, ALKBH8, ATG16L2, ADRA1A, ALOXE3, WNK1, BRMS1L, DCDC1, CREB5, VEZF1, ATRN, CAMSAP2, RFX4, EAPP, SMAD3, CFLAR, GART, ZNF451, GFRA1, PAIP2B, GFRA2, ADGRF3, TPR, ACP2, ZHX2, PCGF2, HNRNPU, CDCA3, PRKD2, ONECUT1, KYAT3, PPM1A, TBC1D12, FRAT2, ZNF789, NT5C, LRRK2, REV3L, SCN3B, RASSF5, TDRD6, CD36, TRAF1, GPHN, LRPAP1, B3GNT4, ATG4A, ACVR2B, PIK3CA, HDAC7, RAPGEF3, CNKSR3, ANO6, TRIM13, STK39, ENPP3, MKLN1, SLC26A11, SWAP70, SLC38A2, RAB6B, SHPRH, THPO, WDFY1, PDE8A, SGCZ, CDH5, ACTR2, DGLUCY, TIAL1, EME2, ZNF44, CYLD, ILF3, ATAD2, VASH1, FOXE1, NSL1, OAT, TYW5, SIN3B, MPDZ, TMF1, SRC, DR1, SH2B3, MCF2L, RHOV, ARHGAP30, REV1, FBXO9, SLAMF8, RBAK, IRS1, RNF130, RER1, FOXJ2, PTPRO, UQCRB, ARL11, ITGA7, ZNF354C, GPR68, SEC14L3, RPS6, XPC, TYK2, INPP4A, SLC1A2, ICOS, COL6A6, SOX9, MEGF10, SLC25A44, POU6F2, STRN, EBF1, TXNL4B, ISCA2, ZNF169, SPATA9, PODXL, TBX18, GOLM1, ABCC5, MRTFB, ARHGAP22, ATP2A2, COL27A1, SCN2A, MRAS, DIS3L, ZC3H8, FZD4, INSRR, RNF152, HSD17B4, LGALS8, ASPHD2, RBM39, PLB1, WDR48, TSPAN17, CREG2, NEDD4L, MYO1D, METAP1D, UBASH3A, TP53BP1, ATF6, CARD8, LRRK1, NIPAL4, AJAP1, INHBA, KDM6A, DNAJC10, TTLL3, AIFM1, HBP1, SOCS7, TP73, NFIX, ABHD2, PYCR3, RNF123, AGAP1, ZRANB3, DNAJA2, PDE11A, GPR155, PKP1, PTCHD1, UFM1, BLOC1S1, USP3, PANK3, MDFIC, BTN2A1, GCC2, BTBD7, NUDT3, TENM4, EFNB3, ABCB8, CAPN10, NAP1L1, ELK4, ABI2, CLTCL1, SPNS3, BCAP29, XPNPEP3, EIF4EBP2, DUSP2, ST8SIA1, PIEZO2, SLC4A8, MPLKIP, PXDC1, PIGG, KCNJ10, TENM1, CNOT4, DLGAP1, ANXA5, SH3BP5, P2RY8, NLRC5, ZC3H7B, ZNF471, SLC30A6, ZSCAN22, SKP1, SP4, ELOA, TULP4

Column: supp_btv023_supplementary_table_3.xls-miRanda_Targets-Davidson
Caption: Supplementary Data
Genes (740): PRMT3, AJUBA, CCSAP, GLCE, WNT2B, TRO, SLC9A6, CENPN, GRIK3, RUNX2, ASAH2, DHX36, USP49, TRPM1, CDC14B, PIP5K1B, PPM1L, MON2, GDAP2, SLC39A8, ACVR1C, RIF1, SLC25A16, TRMT13, SMARCD2, OTUB2, RPS6KA3, MRPL19, INSR, RASEF, PHETA1, ENAH, DIAPH2, GFPT1, STIMATE, CETN2, MDGA2, FKBP15, REV1, SNX13, CTSS, SMAD2, GLIPR1, TRARG1, WIPF2, CHPT1, SEC61A1, MDGA1, RAB3B, HOOK3, ESPL1, ABI2, NRAS, TRAF5, DESI2, CADPS, GMPS, ONECUT3, LONRF2, GRIP1, ERGIC2, AP2M1, MID1, IPMK, CCNT1, HIPK1, MYLK4, EIF2B1, XPR1, VOPP1, IKBKB, IYD, CAMK1D, ELK4, CFAP221, SCN2B, PCSK5, REPS1, SPAG9, PEG10, PDE11A, TEC, DOCK5, EPHA5, TNR, FZD3, MGAT5, TKFC, MED12L, ZNF587, SHC4, RABGAP1L, MR1, TRIM9, MTPAP, THSD7A, SLC9A8, CCDC91, KCNIP3, PTPRT, SCRT2, RYBP, TDRD3, GABRQ, SLC67A2, SLC6A11, ZNF518B, TRAPPC10, MECP2, CCNT2, DDX19A, NFAM1, KCNT1, POU6F1, RAB30, TMPO, SHROOM2, SYS1, SYNGR1, STX2, PALM2AKAP2, CMTM7, ALPK3, SLFN5, ZNF142, UBR3, PPWD1, GANC, ZBTB8B, PCDH12, PLA2G12A, DNA2, GAD2, KIF21B, RNF144A, PIGP, MAP3K4, DDR2, USH2A, APH1B, BNC2, TIMP2, CLCF1, PREPL, ATL2, COLGALT1, CADM2, TMF1, NAPEPLD, RAB22A, ZDHHC15, TPH1, NINJ2, FIGN, KLF9, AMPD3, TBXT, NDUFAF6, PPP4R2, ADAMTS12, INO80, NSD2, CBX5, NAA50, SLC9A9, RNF213, SGMS2, H6PD, ANO4, ERCC3, GABRA4, IBA57, SLC1A2, GPR107, RFX3, PAXIP1, BCAT1, TMEM33, JPH1, ADAMTS6, NFATC3, RGS20, SHANK2, DDX6, KCNQ3, PAQR3, GOLGB1, DOP1A, MYORG, MBNL1, FER, PCDH11X, GLS, DTL, PEX5L, RAB6C, SSH1, ITGAL, YIPF6, NCKAP1, TRAPPC12, LIN7A, TCF4, ENTPD1, STEAP3, AGFG1, SNX4, NUDT3, PDE4A, ARHGAP32, CD84, PAK3, SPAG5, MAPT, MYO18A, RBM20, FBN2, MRPS14, HIVEP1, ASAP1, GAS7, ENTPD3, CNTNAP3, DGKI, ANTXR2, TBCK, TTL, PCYOX1, PHF3, MLLT3, VASH2, PSD3, FGD4, TMEM107, ADCY9, MAP4, AADACL2, GPR85, CENPO, RASSF2, DNAJC5, GABPA, RBBP9, SFRP2, KLF8, ROBO2, CGGBP1, PLEKHF2, PRDM15, VAV3, RAB33B, TCF7, ATRN, PRKX, FUT9, CENPP, FRMD5, CHD5, MEGF9, CAPN10, KCNE1, BMI1, TPD52, NUDT5, FTO, SLK, MICOS10, METTL21A, KCTD2, SERPINA1, PTPN14, SENP5, EDEM1, VAT1, DDX19B, VTA1, AP1S2, TFDP2, PMS1, SLC13A2, DLG5, GNG4, GADL1, MC2R, REV3L, PCDH15, HNMT, PCF11, ZDHHC8, TSHZ2, ZNF44, CNTNAP2, POPDC1, PCLO, SERBP1, KAT2A, SRPRB, CNOT6L, NRCAM, ZNF33A, SERP1, LZTS1, GLDN, GPR63, HOXD10, IFNAR2, COA8, SCAMP5, USP13, EBF3, YY1, BEST1, YAP1, PIGH, OLA1, ANKRD40, LYSMD3, SGK2, CKMT1A, SMPD3, GRAMD4, ABL2, TRMT9B, RPAP2, FMN1, SHTN1, CALU, STK10, HHIP, SUCLG1, RAB6A, ABCA13, KCTD7, EGFR, GALNT6, CD36, SH3D19, CREB1, IFI44L, REST, LHX9, FMNL3, SCRN1, NTRK2, LIG1, CNTN5, CNTN6, SIRPG, PPP1CB, SLC16A7, CBX8, ELOVL2, ETS2, SS18, NXF1, SLC6A1, SRRM4, PIK3C2G, PTCHD1, ZNF879, DNAJC16, RAPGEF5, RHOBTB1, TSEN15, HBS1L, PRKAA1, COG4, TNRC6A, ZNF654, POU2F1, GRIN2B, YAF2, KCTD16, IL20RA, HEPH, NFAT5, ZMYM2, SIK3, MYNN, LYVE1, BACE2, ITGA2, RABGEF1, EYA2, IL6ST, SLC5A3, KLF3, SLCO3A1, LPCAT1, GPD2, KRABD5, POP4, PPP1R12B, SLC12A2, ICOSLG, EYA1, MAPK4, FANCI, HPGD, TXLNG, DDX17, IPO8, DEK, FRMPD4, GFRA1, ANKRD11, CLTCL1, MSI2, CACNB4, PLEKHG2, DNAJC10, GAB2, SEPTIN6, SPIB, WASL, JMY, MCM2, CPEB3, MOBP, ITGB6, SLC27A1, PLAG1, ZNF627, AKR1C1, SATB1, BRCC3, TUB, TATDN2, TNKS, ATG16L1, SLC7A2, RIMBP2, POLD3, STT3A, CEP97, TMEM18, PHF20, HERC2, FHL2, RICTOR, ARHGEF38, RORB, EHF, DDX20, SLC23A2, CASK, LCORL, MTMR1, PAWR, RHOH, NRIP3, TBC1D16, TMED8, CRHBP, SPECC1L, MYSM1, RNF114, ACADSB, MED28, MOCS2, CBFA2T2, TTBK2, TMEM123, TGIF2, TMX1, SLC16A14, MBP, KCNQ5, ADD2, TMEM68, ABLIM3, ETFBKMT, XPNPEP3, PLD5, ZSCAN32, LNPEP, SPTBN1, ST8SIA1, TEAD1, PRRG3, ABCD4, CLMN, ZNF525, KLF12, ANKRD33, CACNB3, TBC1D5, CHRNB2, PCBD2, FBXW11, COPS8, CEP43, LIFR, KCNN3, PCSK2, DCBLD2, ZNF528, RFXAP, FLNA, GTPBP10, RBBP4, PLCZ1, ONECUT2, DISC1, OSBPL9, PIK3R1, REL, CELF1, PDE1C, NEBL, AVL9, SCN9A, RPP25, SORCS1, DCUN1D4, ADAMTS5, YPEL1, RNF152, USP42, UVSSA, CRYZL1, ST8SIA3, INTS6, METTL8, CEP68, KDM3A, PDE1A, UTP4, RRP8, HACE1, CDC42SE2, HTR4, LPP, TXNDC5, SIX4, EDA, GPR153, DCLK3, PURB, CDH1, ALX4, NEGR1, KCNJ2, TULP3, TLL1, VPS53, FREM2, SGCD, PLRG1, DPP4, LSAMP, ADGRL3, JAM2, SCARB2, MOSPD1, VWC2, MAPK1, SAR1B, SCP2, DCLK1, RNF38, ABRA, CUL3, MTMR6, TRIM71, WASHC4, CLSTN2, TANC2, MIER3, MACC1, PGM2L1, ANO6, DST, LHX4, FAM13A, GPR157, EIF4E, MOB1B, SHPRH, MINDY2, GAN, DCDC2, BRD9, SGCZ, SSR1, ARL5B, MAP3K1, KCNJ6, BRD7, KIF1C, KCNH8, MAPK14, CLEC5A, FCHO2, FOXN3, FGF12, MAFG, BICD1, GINS3, PRDM2, MYO18B, ATXN1, NOX5, ZNF333, CAMK4, CELSR2, ZNF592, RGS5, ATP2A2, PIK3CD, PCGF2, DNAJC2, NACC1, MBNL3, ZFYVE26, PEX26, COG6, EIF5A2, TMEM132B, NKTR, GREM1, MAST4, ARL4C, EXD3, ZNF766, ERMP1, SCRG1, TRIP4, RNF19A, FAF2, DNAH10, VTI1B, KIF6, CDK6, CALHM1, FRK, ARHGAP26, SCAI, GCC2, UNC5D, ACVR2B, RTTN, CA13, ZNF532, PCDH11Y, SEMA4A, IMPG1, EZH2, MYOCD, HAPLN1, KPNA4, EIF4B, KCNA3, AKAP8L, TXNDC17, TBL3, LCOR, RABEP1, RASSF6, DEFB132, PAG1, PJA2, ZFAT, NCAN, ZNF471, OTUD7B, SLC22A2, EXOC5, PLEKHA7, ZNF236, SFMBT1, RNF130, KMT2E, IL1RAPL2, TNFAIP1, DOCK9, ASIC1, EFNB2, CCSER2, TLE4, SLC7A6OS, ANKH, BCLAF1, LYRM4, HMGA2, SIK2, HNRNPA3, SLC6A17, EGLN3, FLRT3, CHD6, GSK3B, SFXN2, FRMD4A, TRIP12, B3GAT1, CLASP2, SDK2, SLC8A1, TRAK2, SLC26A6, NDE1, HOOK1, STX3, GABARAPL1, APBA1, IKZF1, ZNF446, ZNF37A, NRXN3, BZW2, ZNF441, SLC25A14, HECTD2, SLIT2, SRCIN1, LASP1, CEMIP2, LOX, PPARA, CASP10, INIP, PRLR, IRAG1, CCND2, NUP214, DLX1, PHC3, AKT3, RRH, ZNF445, RBM5, PARD6B, NODAL, ARSG, CILK1, SEMA6A, SIKE1, GABRB3, DCAF10
